Gene lists read by software from the paper's tables and supplementary files (Rummagene). Names were converted to human gene symbols, whatever the organism studied; row order is not kept.

Genes (208): ABCC5 ACADSB ADIRF AHSP AKAP12 ALAS2 ALCAM ALDH2 ANLN ANXA5 AP1M1 ARHGAP11A ARHGEF39 ASS1 ATF1 AURKA AURKB BCAT1 BIRC5 BUB1 BUB1B CAVIN2 CCK CCNA2 CCNB1 CCNB2 CCNF CD34 CD93 CDA CDC25B CDC45 CDCA3 CDCA5 CDH5 CDK1 CDK5RAP1 CDKN1B CDKN1C CDKN3 CEACAM19 CENPF CENPN CEP43 CIP2A CKB CKS2 CLCN2 CLDN5 COG8 COL11A1 COL15A1 COX6B1 COXFA4L2 CPB2 CYP24A1 CYP26A1 CYP2W1 DDC DEGS2 DEPDC1 DLGAP5 DMD DPT DPYS DUSP9 ECSCR EDN1 EFNB1 EMILIN1 EML1 ENTPD3 ERCC6L ERMP1 EZH2 FAM171B FCAMR FGFR3 FILIP1L FLRT3 FMNL2 FN3K FOXK1 GADD45G GCAT GLUL GNG11 GRHL3 GYPA HACD3 HBB HBZ HID1 HJURP HMGB3 HNRNPD HOXA10 HTRA3 ID1 ID2 ID3 ID4 IGFBP7 IQGAP3 KANK1 KCNMB1 KCTD5 KIF18B KIF20A KIF22 KIF2C KNL1 KRCC1 LDHB LRRC59 LRSAM1 MAGED2 MATN1 MATN2 MAVS MDFIC MED11 MELK MEOX2 MIS18A MKI67 MPP7 MPZL1 MUC1 MXD3 MYCT1 MYL9 NCAPG NCMAP NDC80 NEK2 NMB NT5DC2 NUF2 ORAI3 PAQR7 PBK PCLAF PDZK1 PDZRN3 PECAM1 PHGDH PIGC PLPP5 PLVAP PRC1 PTPN14 RAC3 RACGAP1 RHAG RHNO1 RPL21 RRM2 SACK1D SEC22C SELENBP1 SERPINA5 SESN3 SHCBP1 SLC16A6 SLC2A2 SLC35B4 SLC4A1 SMAD6 SMAD7 SMC4 SMTN SMURF2 SNCA SNIP1 SOD1 SOD3 SORD SPA17 SPAG5 SPC24 SPC25 SPINK1 SRARP TACC3 TAF4B TCF21 TK1 TMC4 TOP2A TPX2 TRIM47 TRIM8 TRIP13 TROAP TSPYL4 TTK UBE2C UBE2S UHRF1 UNG UPK1B UPK3A VGLL1 VWF WDR86 WIPI1 XYLB
Column: Table2.XLSX-Sheet1-gene_name
Caption: Click here for additional data file

Genes (13): ARF6 CCNB1 CD34 FOS FOSL1 ID1 ID3 SMAD7 SYNGR2 TGFB1 TGFBI THBS1 UPK3A
Column: Table1.DOCX-0-gene_name
Caption: Click here for additional data file

Genes (340): ACTB ACTG1 ACTN4 ACTR3 ADAM9 AGPAT2 AKR1D1 ALAS1 ANXA2 AP2M1 APOC1 APOE AQP3 ARCN1 ARHGDIA ARL6IP1 ARPC1A ARPC2 ARPC3 ARPC5 ATP1A1 ATP1B1 ATP5F1A ATP5F1B ATP5F1E ATP5MG ATP5PD ATP5PF ATP5PO ATP6AP1 ATP6AP2 ATP6V0B ATP6V0E1 ATP6V1E1 B3GNT7 BANF1 BORCS7 CA4 CALM1 CALM2 CALR CAPN2 CAPZA1 CCN1 CCNG1 CCT2 CCT3 CCT7 CCT8 CD9 CDC42 CEBPB CERS2 CFL1 CHMP1A CHMP4B CLIC1 CLTC COL1A2 COL4A1 COL6A1 COPA COPE COX4I1 COX5A COX5B COX6A1 COXFA4 CREG1 CRYL1 CS CSRP2 CTDSP2 CTNNA1 CTNNB1 CTSA CYP17A1 DAD1 DAP DAZAP2 DDB1 DDOST DHCR24 DNAJB1 DNASE1L3 DNASE2 DYNLL1 EEF1G EEF2 EFNA1 EIF3A EIF3E EIF3F EIF3G EIF3H EIF3K EIF3L EIF3M EIF4A1 EIF4B EIF4EBP1 ELOB EPAS1 EPCAM ERH ERP29 EZR FABP1 FABP5 FAU FIS1 FKBP4 FOS FOXO4 FSTL3 FTH1 FTL FUCA1 FXYD4 GABARAP GDI2 GGH GLA GLB1 GMPR GNB1 GNG5 GOLPH3 GOT2 GPAA1 GPC3 GPX3 GPX4 HEXA HMGB1 HMGN1 HMOX1 HMOX2 HSD17B4 HSP90AA1 HSP90B1 HSPA5 HSPA8 HSPA9 HSPB1 HSPD1 HTRA1 IDH2 IDI1 IFI30 IQGAP1 ITGB5 ITM2B JUNB JUND KRT18 KRT8 KRTCAP2 LAMA5 LAMC1 LAMP1 LAPTM4B LDHA LGALS1 LGMN LMAN2 LPCAT3 LRP10 LRPAP1 LUM LY6E MARCKSL1 ME1 MIF MLF2 MORF4L2 MYDGF MYH9 MYL6 NAGA NANS NAPA NDRG1 NDUFA13 NDUFB11 NDUFS8 NHERF1 NIBAN2 NME2 NONO NUCB1 NUCLEOLIN OAZ1 OST4 OSTC P4HB PABPC1 PAIP2 PDHB PDIA3 PDIA4 PDIA6 PEPD PFDN5 PFN1 PGAM1 PGK1 PHB2 PHLDA2 PKM PLET1 PNRC2 POLR2F POLR2L PPDPF PPIA PPIB PPP1CA PRDX5 PRDX6 PRSS8 PSMA7 PSMB7 PSMD2 PTGES3 PTMA QPCT RAB11FIP4 RAB5C RABAC1 RAC1 RACK1 RAN RHOC RPL18A RPL19 RPL23 RPL23A RPL28 RPL29 RPL31 RPL34 RPL35 RPL35A RPL36 RPL36A RPL37 RPL37A RPL39 RPL4 RPL6 RPL8 RPLP1 RPLP2 RPN1 RPS10 RPS11 RPS14 RPS15A RPS17 RPS2 RPS20 RPS23 RPS26 RPS27A RPS3A RPS4X RPS8 RRAGA RRBP1 RTN3 S100A10 S100A11 SAT1 SCD SCPEP1 SDHB SEC61A1 SEC61G SELENOF SELENOW SERINC1 SERPINE1 SIGMAR1 SKP1 SLC25A15 SLC25A5 SLC25A6 SLC2A1 SLC2A3 SLC31A2 SLC7A8 SLCO2A1 SMS SNRPD3 SNX7 SPINT2 SRPRA SRSF3 SRSF9 SSR1 SSR2 SSR4 ST13 STIP1 STOM SUCLG1 SUMO2 TACSTD2 TAX1BP1 TECR TGM3 TIMP2 TKT TM9SF2 TMBIM6 TMED2 TMED9 TMSB4X TNFRSF1A TPI1 TPM4 TRAM1 TRIR TSPAN3 TUBA4A TUBB TXN TXNDC5 UBC USP22 VAMP8 VCP VDAC1 VIM VKORC1 WDR83OS YKT6 YWHAE ZC3HAV1L
Column: Table4.XLSX-Sheet2-gene_name
Caption: Click here for additional data file

Genes (116): ADAM12 ALDH1A1 ANKRD22 ARF6 ARL4A ATP1B3 AURKC B2M BIN1 C1QA C1QC C4BPA CAB39 CADM3 CAPZB CBX1 CD163 CD53 CDC42SE1 CFH CLDN11 CLDN3 CPE CPM CST3 CST6 DHRS7 DLK1 ELP5 EMB FNDC3B FREM1 HACD4 HAPLN1 HMGN4 HOXC8 IL17RE IP6K1 ISLR ITGA11 ITGA4 ITPKC JOSD1 KCTD20 KIF26B LAMTOR3 LPAR3 MAN1A2 MARCO MGAT3 MME MMP14 MRC1 MRPL36 MXRA5 NAT10 NIT2 NPY1R NUDT16 OSER1 P4HA2 PAPSS2 PBDC1 PCYT1A PDZD8 PERP PIK3IP1 PLS3 PRICKLE1 PROKR1 PTGS2 RANBP3L RASGEF1B RNASE6 RNF114 RNF7 RRN3 S100A14 S100A4 SCIN SERPING1 SFXN3 SGK1 SIK1 SLC15A2 SLC1A3 SLC36A2 SLC39A9 SLC7A2 SLIT2 SMIM22 SMTNL2 SPI1 SRGN SUN2 SYNGR2 TCAF2 TGFBI THBS1 TMEM11 TMEM41B TMEM51 TMEM59 TMEM87A TMX1 TMX4 TNFRSF11A TNFSF10 TRHR TRPV6 WDR26 WIPF1 YWHAH ZBTB7A ZDHHC2 ZNF750
Column: Table3.XLSX-Sheet1-gene_name
Caption: Click here for additional data file

Paper: PMC9386053
